Paper: PMC4258955
Source: Rummagene, which extracts columns of genes from supplementary tables. Genes are given as human symbols even where the study used another organism, and not in the table's order.

Column: 12885_2014_5057_MOESM3_ESM.xlsx-Additional_File_2-Additional_File_3_Tyrosine_kinase_genes_analyzed_in_the_mutation_discovery_screen
Caption: M1**3**  Additional file 3:Tyrosine kinase genes analyzed in the mutation discovery screen.(XLSX 14 KB)
Genes (82): ABL1, ABL2, ALK, AXL, BLK, BMX, BTK, CSF1R, CSK, DDR1, DDR2, EGFR, EPHA1, EPHA10, EPHA2, EPHA3, EPHA4, EPHA5, EPHA6, EPHA7, EPHA8, EPHB1, EPHB2, EPHB3, EPHB4, EPHB6, ERBB2, ERBB3, ERBB4, FER, FES, FGFR1, FGFR2, FGFR3, FGFR4, FGR, FLT1, FLT3, FLT4, FRK, FYN, HCK, IGF1R, INSR, INSRR, ITK, JAK1, JAK2, JAK3, KDR, KIT, LCK, LTK, LYN, MATK, MERTK, MET, MST1R, MUSK, NTRK1, NTRK2, NTRK3, PDGFRA, PDGFRB, PTK7, RET, ROR1, ROR2, ROS1, RYK, SRC, SRMS, SYK, TEC, TEK, TIE1, TNK1, TXK, TYK2, TYRO3, YES1, ZAP70
